Paper: PMC3160968
Source: Rummagene, which extracts columns of genes from supplementary tables. Genes are given as human symbols even where the study used another organism, and not in the table's order.

Column: pone.0023563.s003.xls-Table_S2-Unnamed_1
Caption: HR and LR, using OPLS-DA predictive loadings plot with significant confidence intervals (Figure 2B, **Table S2**)  The top 40 proteins that correlated to the discrimination between HR and LR. (XLS)  Click here for additional data file
Genes (37): A2M AFM ALB APOA1 APOA4 APOB APOH BPIFA1 C3 C5 CFH CP CST3 CTSD DMBT1 FGA FN1 GC HPX HRG ITIH1 ITIH2 ITIH4 JCHAIN LYZ NUCB2 ORM1 ORM2 PIGR PIP SCGB1D2 SERPINA1 SERPINB3 SERPINC1 SERPING1 TCN1 TF
